Paper: PMC10955422
Gene lists read by software from the paper's tables and supplementary files (Rummagene). Names were converted to human gene symbols, whatever the organism studied; row order is not kept.

Column: mmc5.xlsx-Table_S5-Table_S5_Coefficients_of_risk_genes
Genes (8): IGF2R, MED27, NDRG2, MAFK, SEPTIN10, NDUFA11, YWHAG, LAMC1
